Paper: PMC9835390 (part 2 of 3)
Source: Rummagene, which extracts columns of genes from supplementary tables. Genes are given as human symbols even where the study used another organism, and not in the table's order.

Column: 12967_2023_3872_MOESM1_ESM.xlsx-Table_S6-Table_S6_The_result_of_univariate_Cox_regression_analysis_of_DNA_replication_stress-related_genes
Genes (891): PHF8, CEP43, TUBB6, RAD51C, CDC20, CPAP, MCM5, NDE1, RFC4, ENTPD5, KPNB1, PBK, IFIT2, GINS3, OIP5, MCM6, OPN3, AQR, GATA2, NUP37, FANCF, HDAC8, DCTN1, LIN9, JAK2, FRS2, POLR2B, AFAP1, RRM2B, XAB2, KIF2B, KIF23, LPIN2, NUFIP2, SPAST, COPS2, PPP2CA, PSMD12, CENPO, POLE4, ORC4, RFC3, POT1, VRK2, ATRIP, ANAPC10, HMGN1, RPA3, NUP54, NT5C2, POLN, ZCCHC10, MND1, INO80B, KIF2A, NUDCD2, GTF2H5, FAN1, UBE2I, YWHAE, MCM3, XRCC3, PRIM1, CDK5RAP2, TERF2, PPP1R12B, AMD1, PLK1, DCLRE1A, NUF2, PSEN1, B9D2, PPP2R5C, POLD2, PSMD4, RHNO1, WDR48, INCENP, RBBP4, GTF2H4, CKAP5, RBX1, POLR3GL, BRCA1, TP53, CENPQ, NEK7, MCRS1, PSME2, COPS8, HAUS5, POLR3G, CDCA5, TOPBP1, CEP192, EME2, ZNF593, YWHAQ, NT5E, CHMP4A, POLR2J, BUB1B, CWC15, GTF3C4, AJUBA, NT5C, PPIE, RBBP7, MCM4, RAD21, RNF168, TUBAL3, NCAPH, ORC2, CEP20, SIRT2, LARP7, PALB2, PSMC4, ANTXR1, CTR9, TOP3A, HAUS7, PSMB11, UPP1, SUMO1, CYTH3, PPP2R2A, WRN, MDC1, PRPF19, PRKCA, DSN1, USP7, MZT1, CDC42, LEMD2, POLE, ACD, UPRT, ERCC3, INO80, MAD2L1, PPP2R5D, CNTRL, LNP1, RMI2, PSMB2, XPA, PLK2, NUP98, CDA, MDM2, LIN52, CUL1, ACTL6A, CLIP1, UPP2, SRSF3, PPP2R5B, AGPAT3, NPM1, IFIT1, CUL4A, TUBGCP3, LMNB1, MAPRE1, PARP2, FANCE, POLR1H, PSMB8, RAE1, YWHAH, CENPF, NUP85, PLIN3, PSMB5, JMJD1C, TUBB1, DYNLL1, POLR2H, POLR2C, MAD1L1, ERCC6L, NME6, POLR3A, RAD18, DPYS, KIF20A, ENTPD6, GOLGA2, REC8, SLX1A, TUBA8, CDKN2A, ELP3, CCNB2, POLR3H, DYNLL2, ZSCAN5A, NBN, UBE2C, PSMB9, PSMC1, RB1, PRKACA, BANF1, CNIH4, HAUS1, PCM1, UBE2D3, DUT, NUP43, RPA2, PSMF1, TYMS, NT5C1A, SFI1, CENPP, ATM, POLR2I, MSH2, RPS27, NUDT4, SMC1B, HUS1, TINF2, USO1, MORF4L2, RAD51AP1, SPO11, NFIA, SYCP1, POM121C, CENPI, POLE3, VRK1, CKS1B, MSL1, PCNA, ANAPC1, RNF8, WWC1, FANCI, CSNK1D, MASTL, PARP1, CLASP2, STAG3, BARD1, PSMC3, MNAT1, HIRA, ACTR1A, GINS4, DCTN3, NME1-NME2, MLLT6, RAD50, SUN1, ESCO2, COPS5, PPP2R1B, PSMA4, CCNH, TXNRD1, CSNK2B, NUDC, CHMP3, NUP35, CNEP1R1, TUBB4A, LBR, CRYBA1, CABIN1, CHEK1, CENPU, RAB8A, PPP2R5A, ANP32E, TUBA3E, DKC1, CABLES1, AHCTF1, SPC24, NUP155, XPC, ANAPC11, EML4, RPA1, PSMD2, PAFAH1B1, UCKL1, SYCE3, CEP152, TP53BP1, ANAPC15, PSMD5, YWHAZ, UIMC1, KRAS, NCS1, BRIP1, PSMD11, CDT1, LPIN1, EMD, DCLRE1B, CENPL, MCM7, KIF18A, LRIF1, AOC2, RAB3A, MTPN, PPP6R3, XRCC2, NINL, RFC1, SKP1, SNUPN, CLASP1, DYNC1I2, CDKN2B, CHMP6, MCPH1, BTBD3, KNTC1, NFIC, AURKA, NME1, CDC6, RFC5, PSMD9, TSC22D1, SPDL1, RMI1, GMNN, HMMR, ILF2, GINS1, FKBP6, CCNB1, NT5C3A, RHEB, ESCO1, UBC, OPTN, FBXO5, ZNF24, RAN, SYNE1, SKA2, AAAS, TLE3, RAD51, CHMP7, FANCA, PSMC5, GRPEL1, PTMS, NUP107, PPME1, CHTF8, TOP3B, RAD51D, UBB, TROAP, POLR1D, XPO4, CCND1, PSMB10, FKBPL, SYCP3, CDC25A, NSL1, SFN, NME7, ZW10, RANBP2, TFPT, NEDD1, MZT2A, CEP131, MLH3, FOXK2, RAD54L, PAK1IP1, GINS2, MAPK1, ZNFX1, NUP188, LMNA, TERF2IP, MUS81, CANT1, PSMB7, LYAR, ASF1A, PNP, TOB2, LYN, RBBP8, IST1, LIN54, FOXM1, PIF1, POM121, LIN37, DTYMK, FZR1, RPS27A, TXNRD2, PRKAR2B, KDM5B, CEP70, SYCP2, HMG20B, MSH6, CDK6, UCK1, NUP205, POLA1, CCSAP, NUP62, HSPA2, NME2, MLH1, DSCC1, TFDP2, PHLDA1, UBE2E1, GTF2H3, EXO1, UPB1, NEK6, TUBB2B, CHTF18, PSMB1, CETN2, HAUS8, ERCC4, RAD23B, NUP210, XPO1, FEN1, CHEK2, TEX12, ITGB3BP, POLD3, RTEL1, G3BP1, E2F3, EME1, PSMD6, POLR3C, CDKN3, CEP72, RFC2, UMPS, ARPP19, NUMA1, UBE2N, FBXL18, NUP153, CEP57, RAD1, HERC2, CC2D1B, YY1, PSMD13, ZNF385A, CDK4, ZWILCH, PSMB3, GSK3B, MAU2, RAD9B, ENTPD8, DCTN2, AKAP13, PSMA1, UBE2V2, BLM, DCTN6, PCBP4, TUBB4B, E2F2, BRCA2, ZPBP, FANCB, NUP88, ODF2, DTL, SYCE1, HAUS4, CDC14A, PPP2R1A, VCL, VPS37C, CTC1, INO80E, LARP1, POLR1A, TK2, SMC1A, TERT, ANAPC7, PRC1, UBA52, TFDP1, NFRKB, TUBG1, DYNC1LI2, DCTD, NUP50, BRCC3, ERCC1, ITPA, MYC, PRIM2, CHMP4C, USP1, SSBP1, PPP2CB, DCP1A, COPS7B, ENTREP3, USB1, GSE1, RUVBL1, CMPK2, NUP160, PSMA8, ANAPC5, CBX3, ENTPD3, NUP93, CEP135, LIG1, MRPS18B, FANCC, NEK2, TUBGCP4, MIS18A, BIRC5, CDC23, TYMP, TUBA3D, MDM4, CCNE1, DHFR, DNA2, CDK2, CDCA8, TUBA1B, OFD1, SUN2, RAB2A, PPP2R5E, STAG1, STAG2, ACTB, BLZF1, EP400, MSH3, RAD17, PIAS4, ZNF830, UVSSA, POLR3B, TUBA1C, CD24, GDF15, TUBGCP6, CDC7, CDKN1B, TUBB2A, TMPO, NEK9, RPA4, E2F4, PRKCB, TCEA1, HAUS3, DDB2, DHODH, CCND2, PSMA7, NDC80, PSMD3, FXR1, C3orf62, PSMC6, SYNE2, SSNA1, ATR, POLR1C, ACTR5, E2F6, PSMA2, RCC1, POLR2J3, UBE2D1, PSMD14, CENPC, GAR1, USP6NL, BUB3, CENPW, TULP4, GPS1, SLX4, AGFG1, CENPH, POLR2L, ERCC2, CENPK, PSME4, SMC4, PRDM9, RSF1, PKMYT1, MIS12, NCAPH2, HMGA1, CENPE, ENSA, DMC1, UBE2T, ORC5, RCC2, CAD, ANAPC2, FBXL7, PDS5A, FANCL, KIF2C, ORC1, GORASP1, ABL1, PHF20, TUBA4A, VPS4A, WIPF2, CEP290, POLD4, PPP2R3B, PSME1, ERCC6, RAD54B, CDKN1A, CENPT, ORC3, GTF2H1, MCM8, HIF1A, HSP90AA1, CDC26, MRPL19, MSH5, ANAPC4, PDS5B, HMGA2, HAUS6, RUVBL2, POLR3K, NT5M, PPP1R12A, RAD23A, TICAM2, GORASP2, PPP1CB, FANCG, PPP1CC, NME5, WEE1, KIAA0586, CEP250, POLR3D, SEH1L, SKA1, GTSE1, BTRC, CSNK2A2, FANCD2, ISY1, CDC16, MCM2, TOP1, PTTG1, CENPN, CCP110, DEXI, RPL13A, VANGL1, DSP, MCM10, GTF2H2, CEP76, EP300, TERF1, TCERG1, ENTPD4, PSMA5, POLR1B, DIDO1, CDK7, COPS4, PSMC3IP, NOP10, AKAP9, NCAPD3, PSMD1, RBL1, E2F5, ANKLE2, CUL4B, DBF4, CTPS2, MYBL2, SET, TAOK1, UBN1, PSMB6, ORC6, DPYD, POLA2, TUBA1A, ALMS1, NUP214, CDC25C, AKT3, HJURP, NCAPG, POLR2K, PSMC2, NME3, SRC, MAPK3, DCK, FANCM, CMPK1, POLR3F, HDAC1, CDC45, FBXW11, SLC39A10, ANAPC16, DYNC1H1, LEMD3, SMC2, PLK4, PSMA6, SEC13, TUBB, ERCC8, TEN1, SMC3, CCNA1, ENTPD1, MSH4, CENPA, POLR2J2, TOP2A, BORA, NIPBL, DYNC1LI1, TPR, RAD52, TUBB3, RANGAP1, RAB1A, TUBB8, NT5C1B, WRAP53, ESPL1, E2F1, CTPS1, SDCCAG8, PSMD8, NUDT2, CEP63, C4A, SPC25, POLR1E, CSNK1E, HSPA8, DYRK1A, CSNK2A1, NDEL1, SLX1B, MRPS2, COPS6, CLSPN, CDKN2C, CHMP2B, NDC1, TUBA3C, TPX2, GSPT1, LCMT1, PPP2R2D, NUCKS1, POLR2G, RAD51B, POLR2F, TEX15, INO80C, ZWINT, YWHAG, RRM1, MZT2B, RRM2, TMEM138, YWHAB, PMS2, AK3, SKP2, NHP2, NUP133, AURKB, AKT1, PTK6, PCNT, INO80D, TUBGCP2, CDC27, CEP164, DDB1, NCOA3, TAF9, UCK2, PCF11, CHMP2A, NCAPG2, POLR2E, POLR2D, CENPM, PMF1, PNPT1, LPIN3, POLD1, PSMA3, HAUS2, CHMP4B, CTDNEP1, AKT2, UBE2B, POLE2, DYNC1I1, CDK11A, CDK1, SMARCA5, CDK11B, RAB1B, PSMB4, NME4, AOC3, BABAM1, HSP90AB1, CEP78, KAT5, MAX, ACTR8, PSME3, NOS1, CCNE2, CDKN1C, CCND3, RAD9A, COPS7A, RBL2, NCAPD2, TUBG2, PSMD7, BUB1, SYCE2, CDKN2D, CCNA2, TUBA4B, COPS3, POLR2A, TNPO1, DNAJB6, MIS18BP1, CDC25B, PSMD10, CEP41, TUBGCP5, TK1

Column: 12967_2023_3872_MOESM1_ESM.xlsx-Table_S7-Table_S7_The_result_of_Bootstrapping-based_Cox_regression_analysis
Genes (198): DTYMK, ORC6, SPC24, PCBP4, CCNB2, PIF1, HJURP, CDCA8, CKS1B, POLR2F, RPS27, NFIA, LIG1, TYMP, RAD9A, CENPF, AURKB, DSCC1, PRC1, POLD3, CHEK2, KNTC1, KIF18A, RUVBL1, POLE2, NCAPH, CDC7, E2F1, TUBGCP6, OIP5, CWC15, DYNLL1, E2F2, HAUS5, ENSA, NUP85, EMD, KIF23, MDM4, ODF2, RANGAP1, CENPW, TEX12, CLSPN, LIN37, PSMB4, ESCO2, CMPK2, CENPM, EME2, CENPT, MND1, POLD1, BUB1B, RNF8, MCM7, CDC25B, ENTREP3, BRCA2, RHEB, ERCC6L, REC8, DUT, EXO1, XRCC3, LEMD2, HMMR, TROAP, RFC4, CDT1, UCKL1, DTL, FANCC, CENPI, PSME2, CEP164, MUS81, CDKN2D, LMNB1, ZWINT, CDC45, MIS18A, UIMC1, CENPU, MCM4, TUBB3, CDKN3, CCNE1, CC2D1B, MCM5, NCAPD3, CENPE, TUBA3D, PLK1, CENPK, AURKA, CHTF18, TOP2A, FANCD2, TMEM138, MCM10, UBE2C, FEN1, POLA2, CENPA, CENPH, GATA2, GINS1, BLM, CPAP, CCNA2, SSBP1, FANCI, UBE2T, PSMC3IP, CDK1, EME1, NHP2, NCAPG2, STAG3, CENPP, GTF2H4, RRM2, CCNB1, LPIN3, POLR2H, RFC5, XPA, CDC26, KIF2C, BUB1, ZPBP, RAD51, GMNN, INO80E, CNIH4, DNA2, ORC1, TPX2, AAAS, PPIE, CEP43, ANAPC2, SPC25, RAD54L, CDC25C, CDCA5, SPDL1, MYBL2, HMGN1, FANCA, CEP131, SYCE2, PPP2R3B, SKA1, NUF2, PBK, ESPL1, KIF20A, PSMA7, CDKN2C, CHEK1, GINS4, CCNE2, PLK4, HAUS8, FANCG, NEK2, RFC2, PPP2R5B, PTTG1, SMC1B, COPS5, RAE1, CDC20, PKMYT1, FANCB, MCM3, CCSAP, GTSE1, GAR1, CDC6, PARP2, SFI1, TK1, COPS7B, XRCC2, UCK1, BIRC5, UVSSA, SLX1B, MAD2L1, NCAPG, FOXM1, RMI2, DSN1, TYMS, CABLES1

Column: 12967_2023_3872_MOESM1_ESM.xlsx-Table_S10-Table_S10_Somatic_copy_number_alterations_in_RSS-high_and_RSS-low_groups
Genes (7): MAP3K7, TP53, CDKN1B, CHD1, TMPRSS2, PTEN, RB1

Column: 12967_2023_3872_MOESM1_ESM.xlsx-Table_S11-Table_S11_Somatic_mutation_characteristics_in_the_RSS-high_and_RSS-low_groups
Genes (23): ATM, PTEN, SYNE1, FOXA1, LRP1B, MUC16, RP1, OBSCN, RYR2, APC, TP53, BRCA2, FAT3, CSMD3, SPOP, KMT2D, TTN, KDM6A, KMT2C, SPTA1, RYR1, CACNA1E, CDK12

Column: 12967_2023_3872_MOESM1_ESM.xlsx-Table_S15-Table_S15_The_result_of_Spearman_s_rank_correlation_between_replication_stress_signature_and_druggable_genes_in_the_TCGA-PRAD_cohort
Genes (2237): MARK3, GART, CHRNB4, GLYATL2, MELK, MAP2K5, MAP4, KCNH7, SERPINE1, PAICS, FDFT1, NGFR, ACE, ERN1, FDXR, PDE6H, HDAC9, CDK15, PKM, SOAT1, CTPS1, ARPC4, PI4KB, NDUFA10, RPL11, PTGER1, PSMA6, CAMLG, SIGLEC1, NPC1L1, MRGPRX1, CALR, ABCC9, MYLK2, RPS6KA1, BCR, CYP2B6, AHR, GJD4, DRD3, OGDH, FYN, PRNP, CA11, PARP1, HMGCR, BHMT2, KDM4A, CACNG8, KCNN1, LDHAL6A, ACO2, PDE7B, CD55, B4GALT2, SNU13, GPR39, UTS2R, CDH5, HTR1A, CERK, LIG3, MAPT, GRM3, FOLH1, MMP28, GABRD, CA14, MT-ND1, EPHA6, DHODH, CCR4, PRKAB2, CLCNKA, ITGB6, EPHB4, RPS6KA4, GAD2, KCNJ13, BMX, HTR2C, CCL7, LRAT, ACADSB, NEUROD1, STAT5B, NDUFB5, CYP3A43, ME1, CYP2C18, SLC13A3, GCAT, IL3, FAAH2, HAO2, FNTA, CDK3, PDE8B, CYTH2, KCNG3, SGK1, INS, ATP1A3, AKR1B1, C8G, PI4K2B, HARS1, PLOD1, FADS1, HAPLN1, NARS2, HDAC11, TUBB8, GJD3, MAP3K8, ACTB, HTR2B, EGLN1, HSPA5, ANXA5, PCCB, APAF1, GLRX, PON1, NDUFS4, ROCK1, GLS, SLK, FTCD, PPIF, FPR2, PARP15, CYB5R3, CYP3A5, PAK6, HTR1F, B4GALT1, PKD2, STMN4, ACP1, ANPEP, SPTLC1, OTC, CETP, COMT, RYR2, PDE1C, MKNK2, F13A1, NPR1, ACAT2, ZACN, PDHA2, PIP5K1C, CRAT, MAN2A1, TAT, IARS1, GADL1, KCNK13, SLC6A2, VKORC1L1, TAAR1, CPA2, GLRA3, TRPV2, PADI1, GCLC, ALDH3A1, ABCC8, SLC19A1, CRY1, MYD88, ALPL, SLC47A1, MCHR1, SLC6A12, TNKS2, FGA, MDM2, NOX4, DHRS4, CA5A, MYBPC3, IGSF10, ACSS2, PDE6A, KEAP1, DHPS, GJC1, AURKC, BCAT1, TUBD1, EGFR, CPS1, MGST3, ADORA1, NDUFA7, CYP7A1, TBXA2R, ABCC1, COXFA4, EPHA7, KDM5A, PRKCD, SDHA, HINT1, NUAK2, CEL, SORT1, EIF5A, IRAK4, PDHA1, GPX8, KCNG2, GSTA4, ADH1A, PKLR, PIKFYVE, GPT2, GABRR3, IL5RA, DBI, EGLN2, F12, SLC18A3, TUBA1B, SERPINA6, POMC, CHRNA2, S100A4, PTPN1, VDAC2, WASL, DCN, AR, RELA, CXCL8, NFS1, MMP8, GPBAR1, GRK3, CNGA3, GJA8, KCNC2, HADHA, PAPOLA, LPL, TUBB, ACHE, SLC5A11, CREBBP, ADAMTS5, SCN1B, CDO1, CYP3A7, ALK, LPAR5, POLE2, TYMP, KAT2A, PRMT1, SENP2, CHRNA6, FXYD2, KDM5C, GBA1, ITGB7, CTNNB1, IDH3G, MT-ND4L, CD38, KDM6A, PYGM, KCNMB2, ESR2, RLBP1, CNR1, PSEN2, SLC25A13, ABL1, PIK3R2, TPH2, KCNQ2, KCNK9, CA9, NR3C2, ARF1, SUCLG1, MT-ND2, IMPDH1, MAT1A, MTHFR, SLC7A3, AKT1, KDM4E, AGXT, TRHR, TLR1, JAK2, MAP2, NR2C2, POU5F1, NOS2, MAPK10, CCL2, GABRG1, IL10, SRF, MAPK11, RPS6KA5, SLC25A2, RNPEP, PCCA, CHRND, TARS2, WAS, ADH7, TPSAB1, FDX1, ODC1, GABRB2, PLCL1, HTR1E, SLC46A1, P2RY12, PASK, NEU1, STAT3, IRF3, CRHR2, CAMK2A, F2R, IDH2, TH, CRH, TAC1, HIF1A, KCNK1, MMP21, THBD, CFD, AKR1C4, NDUFB4, DNPEP, DCK, AXL, KCNMA1, PKIA, BIRC7, OXGR1, KCTD12, GRIK4, BGLAP, ROCK2, WARS2, EPHA5, KCNK6, PRKCG, PROZ, FFAR1, EZH2, TUBB4B, AMY2B, TSPO, GABRQ, CREB1, SMARCA4, MAOA, DDR2, HBA1, KCNK18, TXNRD1, GLYAT, PHF8, KDM6B, SLC6A9, PRDX5, GNRHR, EP300, NAMPT, P2RY6, DRD4, AMHR2, CYB5R1, CACNA1F, GSTA3, SPIRE2, CDKN1A, CHAT, KIT, GSTK1, GRIK2, AGTR2, DLD, SLC13A1, TUBA1C, PRODH, ACAD8, SLC16A4, POLE, TNFSF11, COX5B, CTSK, PDE11A, SHBG, CELA1, PSMB6, SLC52A2, CDIPT, PADI6, RDH5, XIAP, CSNK1D, ALDH5A1, SLC25A15, GSS, MTRR, EPHA4, GJB7, ACVR1B, GJE1, NDUFB6, ADK, CSF1R, CDK1, LTB4R2, F9, SLC2A1, TNF, TUBA4A, SSTR4, PPIH, CHEK1, ALDH9A1, MAT2A, GRIA1, PPP3CA, CS, ACE2, NAGS, ABCG1, PRKCB, CATSPER1, CPB1, TRIO, AMD1, PTGIS, KCNK12, CARS2, CKB, NCF2, KCNJ8, HSD17B4, GPX2, CCNE1, CTSV, PLG, PCYT1A, PANX3, MLNR, SOD2, CCNB1, ICAM1, P2RX7, ACVRL1, GRIK5, PPCDC, PRKCA, MERTK, KCNJ12, HRH1, KCNJ14, ENPP2, CA5B, MT-ND3, CACNG4, CA7, SSTR1, GSR, BLVRA, POLE4, PPARG, FLI1, RPL23, PTPN11, PPAT, CMA1, MMP12, ACY1, BRPF3, KDM4B, NCF4, GCLM, AQP9, LPAR3, SLC5A3, PPIC, RAD51, GPR139, CACNG2, NDUFS7, SPHK2, ATP1B1, PBRM1, FOLR3, SGK2, ATP1A1, HRH3, PPP2CB, DGAT2, MAPK13, NPY1R, PSMB3, KCNS3, KCNC1, KCNK10, CDC7, CACNA1A, MGST2, NQO1, MOCOS, HTR7, CYP2C8, GJB2, MMACHC, RYR3, CATSPER4, ADRA2B, PLA2G2A, CYP27B1, FGG, GSTM5, GP9, BCHE, ERBB3, MTFMT, AFG3L2, GPR17, CA8, LPA, PRKAA2, OAT, MIF, NNMT, FABP4, ADORA3, CHRNA9, WNT5A, PSMB11, ATP5F1B, EPHB3, GRID2, PI3, KAT2B, FAAH, GRIN3B, RARG, MRE11, ZNF215, CCNA2, CRYZ, ADH4, GPX1, COX5A, PDE5A, CYP1A2, IDO1, A2M, KCNV2, ALDH7A1, LAP3, AVPR1B, NDUFA11, GABRA6, TXNDC12, GOT1, EIF2AK4, MMP16, GUCY1A2, KCNQ1, AURKA, GSTZ1, KCNK3, MAOB, P2RY10, MYLK, MAPK3, IL17A, GPR12, GSTA2, TNKS, RPS6KB1, PSMB9, MPL, HTR1D, LIPT1, BRS3, APP, GPR84, CYSLTR2, USP13, ADCY5, AKT2, KCNMB1, ARPC5, SLC16A1, P4HB, PDE1B, SCN8A, PRLR, ESR1, OPRK1, ITGA2B, CYP26A1, PTGDR2, REG1A, PRKCE, ABCC2, CBFB, VARS1, FABP2, SLC7A8, PTGR1, AADAT, ABCA1, PTPN2, HMGB1, SRR, PAH, SLCO1B1, LIG1, PSMA3, TRPV5, PTGIR, KCNA1, OAZ3, SCN2A, CASR, CDK9, ATP6V1A, NR1I3, ALB, GHR, TRPM6, ARG2, LPAR1, MUC2, CA1, NEIL1, SLC7A2, EIF4G1, CA12, SIRT5, P4HTM, SMYD2, PSMD1, ATP2A2, AARS1, AMY2A, SDHD, BACE1, ALDH1A3, HMGCS2, MTNR1A, TACR1, NPEPPS, NFKB2, SLC6A1, KCNK2, GOT2, TUBB1, SLC22A11, SPR, ALDH1L1, HGS, CHRNG, GABRA5, AGTR1, P2RX3, LDHB, SGPL1, HCRTR2, CACNA1G, CYBA, DCLK2, ATIC, TRPM2, KCNG4, ATP1B2, BCL2L2, NDUFS1, MC3R, EDNRB, NFKB1, QPRT, SYK, GRM2, CALM1, PDE10A, SLC3A1, ME2, ADRA1D, KARS1, CACNA1B, PRKAR1A, ASIC1, MMP20, GABRB3, POLB, HASPIN, ALDH3B1, HDAC3, UGCG, ATP2C1, AZGP1, PPARA, OPLAH, ASMT, PTPMT1, EED, GATM, DNMT1, ACTR2, POLA1, AOC1, RET, FGFR4, PNLIP, SLC19A2, MMP26, GSTM2, ADRA1B, ACACB, GRM8, FLT3, LIMK2, CTSB, SLC1A2, CRBN, PIK3R1, NADSYN1, CFTR, SLC16A3, SLC1A6, MAP2K2, PSMB2, GPR143, AMY1A, SQLE, RAB9A, TUBA8, ATP6V1C1, P3H2, GSTA5, SLC25A18, CDKL2, SCN10A, PTK6, SLC7A9, UBE2N, TPO, POU2F2, CDK5R1, SLC12A3, HABP2, HCAR3, GLP1R, CYP2D6, HMOX1, ACOX1, PKN1, NAT10, PLD1, PLCD1, SERPINB3, HMMR, PTGDR, KCNC3, SLC2A2, CTSL, CYSLTR1, S1PR2, SSTR3, RORB, RPS6KA6, PAK3, DMPK, HCK, RRM2, ACTR3, CAMK2G, STK4, SMS, ADCY2, RBP3, APH1A, PDK2, OXCT1, LRP2, GFER, SLC5A1, BRDT, PDE3A, SCD, SRPK2, GABRA3, BRAF, PRMT5, PSMB1, PAK4, NDUFB10, LYPLA1, NAGPA, TNFSF13B, ADAM28, TERT, ASPA, IDH1, GJD2, SULT2B1, CHRNB1, IMPDH2, ORM2, CACNG5, PECR, GAD1, MMUT, LIF, SRMS, NPBWR1, SLC1A1, ITGB2, ENOX2, SLC6A8, TRPV4, S100A2, EHMT2, COX8A, GABRR1, PADI3, GLYATL1, PRC1, ADRB2, CYP2A6, RIPK2, AARS2, NDC80, GLUL, MMP10, VEGFA, PANX2, CSNK2A2, CACNA2D3, UCP2, HCN3, HAL, SRC, ADIPOR1, GMPS, ESRRG, SLCO1C1, PDE6D, TLR8, SLC25A4, MAPK8IP1, ACACA, S100A12, TXK, TUBB2A, L3MBTL3, P2RY13, GCGR, LIAS, GJC2, FFAR4, AASS, AOX1, TARS1, MTHFD1, MMP23B, SLCO2B1, RPL37, MAP2K7, HBG1, GRIN1, NUDT1, CLCNKB, TFF2, PLK4, BRD1, MMP2, MGLL, NRP1, CHRNA10, MPO, GJA3, MAP3K10, P2RX4, PDK1, HAPLN4, FDPS, NFE2L2, TGM2, ATP5F1C, SLC6A4, KCTD8, CATSPER2, CTSF, CKMT1A, APEX1, HSP90AB1, MAP4K5, MYC, KCNE1, CHRM2, CTSS, IFNG, CALCA, ABHD6, BMPR1A, CYP2C9, SLC13A2, ALDH6A1, NDUFA12, ADH1B, GABBR2, MGMT, NISCH, MBTPS1, CLCA1, VDR, IGF1R, MMP7, RALB, CACNA1H, TRPC1, ALOX5AP, SELE, STK17B, GRIK3, PRKCZ, GANAB, SLC5A6, KCNJ15, RDH12, CTNS, RBP4, DDR1, SLC7A11, SDS, CTSD, CYP3A4, SLC25A22, GHRHR, GALE, GJA5, PGR, UBA3, XDH, IDH3A, HSD17B8, CANT1, DYRK1A, SLC1A7, CTDSP1, CHD1, HLA-A, PARP3, GLRA2, SLC29A4, EIF2AK3, RPL15, NUAK1, IMPA1, TLR3, ALOX12, ACAN, EPHB6, DARS1, GSTO2, ADRA1A, UGT3A1, PLA2G6, NOS3, NCF1, JUN, THRA, ACKR3, SLC22A12, SI, CLCN3, PTGER4, CHRFAM7A, PLK1, NDUFB2, GJA10, SLC6A13, KHK, TRDMT1, SELL, COX7C, CAD, CES3, CDK2, JAK1, CACNG3, CACNG7, S1PR1, AKR1C3, SLC12A5, COX6C, PFKFB3, BMPR1B, CYBB, ENTPD3, GGPS1, STK24, NSDHL, HAGH, PSMB8, PSMA1, DDAH1, KCND3, CHRNA3, HSD3B1, TYRO3, CTSC, ASIC2, MT-ND6, OPRM1, MAP3K6, GPRC6A, SLC5A8, MBL2, HIPK3, PRKACA, SLC25A6, NQO2, CA6, CXCL2, PLCB2, POLA2, LYZ, TRPM8, ACVR1C, ARPC3, EPHB1, HTR3B, FPR1, GUCY1A1, AGXT2, ASRGL1, ITGAL, SLC6A3, MMP11, GPX6, CPT1A, LRRK2, HRH4, LARS1, KCTD16, TUBA1A, SLC1A3, PYGL, MSMO1, B3GAT1, HCAR1, SLC38A3, CCR9, HPD, ADGRG3, AZIN2, INCENP, BCL2, GLRB, CYP1B1, GFUS, NDUFA2, PSMA4, MAP3K9, PRKAG2, PDE6C, KIF11, PPM1D, S1PR4, CTSG, GLB1, SERPINC1, KCNJ3, SLC1A5, PGGT1B, CHRM3, NR0B1, GRIN2D, PPP2CA, SCN1A, GNG2, PDE4C, AKR1C1, ADA, ADCY1, MCOLN3, SLC9A1, CBR1, TYMS, ATP1A4, NR5A1, TNFSF10, AKR1A1, STK17A, HCN1, MAPK8, RHOC, CAMK1D, GNAS, PRKAB1, SMURF2, CHRNB2, GABRR2, RPL3, RPS6KA2, JAK3, KCNQ3, ADRB1, GLRA1, KRT7, EGF, HPGD, SLCO1A2, CPA1, LTF, HADH, FOLR2, BHMT, RHO, FPGS, TGFBR2, SOD1, ALAS1, ATM, FGFR1, HSPA8, USP2, S1PR5, TP53, STS, PTPRS, WEE1, F2, SPHK1, HSD17B1, SCN3B, NR1H2, KDM3A, RAPGEF3, SIGMAR1, DAPK3, SLC15A1, DPEP1, GRM5, HDAC5, TLR4, KCNQ4, GRPR, MAPK7, TRPC6, CACNA1E, RGS4, ATP2A1, FKBP1A, KCNF1, HAPLN3, B4GALT4, GLO1, NARS1, PRKAG3, PARS2, HDAC8, TUBE1, MMP24, NDUFB8, PLD2, CCR3, SLC29A1, NT5C2, TPK1, CSNK1A1, VWF, ATP4A, GPX5, ABCG2, MC4R, L3MBTL1, SLC12A4, HSP90AA1, CACNB3, CD44, RARRES1, CENPE, P4HA2, FGB, PIK3CB, ENPP1, CHRNA7, HDAC1, GRIN3A, SUCNR1, CHRNB3, MAP2K1, PSMA2, SEPSECS, GLI2, RAC1, PLCB3, KDM5D, CD274, AVPR2, TRPV3, DRD2, PTK2, ALDH4A1, ANG, DNM2, FECH, ELN, SGK3, ATP1B3, CLK4, CHUK, NTRK3, KCNH5, TK2, NR3C1, KDM2A, PTGS2, M6PR, MTAP, PRKAG1, DNMT3B, L3HYPDH, KCNMB3, AGER, DNMT3A, IKBKG, PRKG1, CARS1, BAZ2A, UGT1A1, ACSL1, ATP4B, HBE1, EEF2, B2M, CSNK2A1, NDUFS2, TPP2, GLI1, RHOA, CHRNA1, GLS2, CACNA1S, HIF1AN, PTPRE, CSNK1G2, DNM1, FOXM1, PI4KA, ITPA, ITGA5, ADAM17, GPX7, XPO1, CYP1A1, ABCB11, HPGDS, CACNB2, SLC25A5, SSTR5, SEC14L2, BIRC5, TNK1, PGF, NR1H3, CHRNE, FLT1, NDUFB9, IDE, PTGFR, PRKCH, TAS1R2, MTHFD2, HDC, MMP3, P2RY1, QDPR, CYP2A13, PFAS, SH2B3, FGF1, DAGLB, UGDH, KYAT1, CLCN2, ITGB3, NDUFS3, GRIA4, MMP27, PDGFRA, TOP2B, COX7B, DHH, SRPK1, CYP11B2, PRSS1, GM2A, PIM3, ANO1, KMO, RXRA, GABRA1, ASPH, DPP4, RFK, HDAC4, SDSL, GPT, MMP9, FES, CALCR, FGFR3, KCND1, SLC8A1, GSTM1, GRM4, PIK3CA, GAST, UGT1A6, HCAR2, PLCG2, ASIC3, BDKRB2, ACSL4, MTNR1B, UCHL5, PROS1, KCNH1, MMP13, HNF4A, BCAT2, TXN, KCNJ10, CHEK2, AKT3, PHYKPL, NPY5R, DMD, KCNJ1, GRM7, PAK2, CCND1, METAP2, TRPC3, MAPK12, CHRNA4, SLC1A4, KCNA2, TRPC5, TREM1, SOAT2, ATR, CSF2RB, PDXP, SLCO1B3, MTTP, GLUD1, UCKL1, MC2R, RAMP1, PAM, BST1, RPS6KA3, MET, PSAT1, STK10, ADRA2A, ADSS2, YARS1, CCR5, NDUFA3, SSTR2, TUBA3C, VCAN, SCNN1D, C1R, FASN, UGT1A9, ATP5F1A, KRTAP5-2, EPHB2, PKMYT1, ITGB1, RBP1, P3H1, TACR2, OXCT2, GRK2, ADH1C, HSPB1, PREP, HK2, TMLHE, HLCS, CDH2, MRTFA, PTPN6, HSD11B1, ELANE, SLC23A1, NTRK1, NOX1, OAZ1, DAO, TRPM7, CPT2, GHSR, HTR4, MAP1A, ARG1, MARK1, POLR2A, SUCLG2, MAP3K2, RAC2, PLOD3, CLCN7, BLVRB, RDH14, HPN, ESRRA, GJB5, BRD3, NAGLU, SLC37A4, KDR, GABRG2, DNM1L, AURKB, FADS2, EPRS1, SRD5A1, APRT, ABAT, KRT12, ADIPOR2, PDGFD, NDUFA1, ALDH18A1, MMP17, GPI, LSM6, CHRM4, ALDH2, CSF1, RXRG, NCAN, PLA2G1B, CA3, CACNG1, RDH11, KDM7A, LHCGR, CDA, SIRT2, ALDH1A2, KCNA3, NFKBIA, SCN5A, CASP3, LCMT2, COX6A2, PLA2G2E, HTR1B, PDE2A, CALY, HHAT, PYCR3, HPRT1, PDE1A, RXRB, EPHA2, PRMT6, CBS, KCNH4, ANXA1, HTR2A, ESRRB, CCL8, IL6, RRM2B, TSSK1B, BLK, BCL2L1, PYCR2, TGFB1, ATOX1, CDC25A, CDK6, FRK, MT-CO3, IVD, DAGLA, ALKBH2, KCNA7, RIPK1, AMT, PRKCQ, SLC22A8, SHMT2, PDPK1, COX4I1, NRAS, EIF2S1, HSP90B1, CXCR3, OPRL1, CKM, SLC25A10, CDC42BPA, GNMT, NDUFS5, PDE3B, ACAT1, MGST1, P2RY2, HCRT, LPAR2, KCNJ5, HSD17B2, SLC16A6, GABRP, CA10, PLA2G7, NDUFS6, GABBR1, POR, BAAT, KCNA5, GRM1, SMAD2, STAT1, NDUFA9, SCNN1G, ADORA2A, EPX, GRIN2C, CDK8, SLC36A2, TPH1, PSMB4, MT-ND4, GSTO1, NTSR1, AVPR1A, UCP1, KCNMB4, CAMK4, P2RY11, GPER1, KLF4, POLE3, PSMA7, KCNT2, MGAM, ALAS2, SCN9A, DHCR7, RAF1, CSNK1E, DLG4, HTR3A, CACNB1, WDR5, IL1B, MAPK1, VCP, NCOR2, MAP3K7, SMPD1, CHIT1, SMOX, USP14, TRPV1, MC1R, APH1B, SCN2B, NDUFV1, ALKBH3, CXCR1, ALDH1A1, EPHA3, CYP2J2, GSTA1, PPARD, BMP2, CCR2, GPX3, RNASE3, TLR2, SHMT1, NPPB, GABRB1, KDM1A, KCNC4, B4GALT3, BBOX1, GSK3B, CSNK1G3, ELOVL4, HSD17B6, AHCY, PIM2, H6PD, TNNC1, BDH1, SLC22A6, F10, AKR1B10, CA2, PLPBP, RENBP, LDHC, NDUFV3, HBB, DIO1, CATSPER3, PRKAA1, PRKX, P4HA1, STK33, S100B, CTH, PDE8A, HCRTR1, SAA1, CLK3, SERPIND1, SPTLC3, LTA4H, NFATC1, PDE9A, NDUFB1, PLK3, NTRK2, THRB, TUBG1, TCF4, HSD3B2, LSS, SLC19A3, AKR1D1, DHFR, MAN1B1, SIK1, ASS1, TEK, NDUFC2, HMOX2, NDUFB7, CARM1, NR5A2, MT-CO2, PYGB, COL1A1, HAO1, GRIK1, AXIN1, EHHADH, SULT2A1, DDX6, CRHR1, SEC14L4, EGLN3, PRKCI, PLEKHA1, RIDA, AADACL2, RORA, RPS2, OXT, GGCX, GABRA4, NCOA2, GSTP1, TOP2A, GGT1, ACVR1, DPP7, IL12B, PHGDH, USP1, CTSA, SLC36A1, ACADS, PPIG, PADI4, NLRP3, COXFA4L2, IKBKB, PLCG1, OXTR, OAZ2, MCCC1, GJB1, SLC18A2, C1QBP, NPY2R, DYRK1B, TNNC2, TRPC7, USP9X, HIBADH, KYNU, KCNH8, KCNA10, ITPR1, ROS1, CYP4A11, OXER1, GABRE, PDE6G, NR1H4, MDH2, LCK, GABRG3, PKD1, SLC6A14, KYAT3, CASP1, ME3, MCL1, RPL23A, HSPA1A, ADH5, GATB, NDUFS8, NDUFA6, MAPK9, EDNRA, HRAS, PSMA5, KCNH3, SLC6A11, RORC, YES1, GPX4, TRPM3, LARS2, MME, SLC7A4, PTPN4, PGD, WWP1, EPAS1, PRDX2, PPP3R2, MAPKAPK2, PLK2, KCNH2, LGSN, RARB, UTRN, GLRX2, PLAU, BMP1, TLR9, KCNN4, SDHB, KCNK4, PSMB5, FBP1, FLT4, PRKAR2B, GJB6, TACR3, PTGR2, ALOX5, ALPG, SRD5A2, GSTM4, PSMB10, TUBB2B, DDC, AKR1C2, ABL2, GPR18, BAZ2B, MT-ND5, SLC7A1, TRPC4, DGAT1, PNP, PAK5, ALAD, MAPK14, RDH8, REN, ADORA2B, HCN4, HSD17B7, NOXO1, HIBCH, IL5, PDGFRB, CACNA2D1, KCNG1, CPT1B, GAMT, FABP6, TNK2, PYCR1, EPHA1, TRPA1, NAGK, TUBA3D, TUBB6, KCNJ11, NDUFAB1, PLAT, SLC12A2, RAC3, SLC15A4, DOT1L, KCNB1, SHH, SPTLC2, PTGES, CSK, TTR, PDE6B, GBF1, IDH3B, TLR7, FURIN, RSL24D1, PCTP, SLC10A1, EWSR1, VCAM1, ESD, SLC16A2, CACNG6, NMBR, SST, PTGER2, NDUFC1, SFRP1, CYP17A1, CNR2, LDLR, ACAA2, GJB3, CAT, PAK1, SNCA, ARPC2, GNRH1, GCSH, G6PD, OGA, GAA, SORD, APC, PIK3CD, GJC3, FGF2, YARS2, TPMT, NGF, SUCLA2, ASL, HTR5A, GJA1, SLC38A5, CHRM1, PIM1, ITGA2, SCNN1A, GSK3A, NOS1, ORM1, ALDH1B1, TOP1MT, CMPK1, SLC6A5, FSHR, KCND2, VKORC1, DGKA, NEK11, SLC10A2, FGFR2, ATP5F1D, IL12A, CHRNA5, EBP, DHRS3, NEU2, PLOD2, PORCN, S1PR3, PTGER3, MCCC2, HS3ST3A1, TUBB3, ACADM, SMN1, CCKAR, ADSS1, SLC16A5, F2RL1, LIPF, CACNA1I, PDE4D, SLC12A1, SULT1E1, CASP8, CYP11A1, CDC25B, NEDD4, LIMK1, MTR, WARS1, CYP19A1, HSD11B2, PKN2, TTK, S100A13, SLC47A2, CDK7, MDM4, USP10, HDAC10, PLA2G4A, NDUFV2, BTK, S100P, SLC25A12, RPL8, GCDH, LY96, HSD17B3, RDH13, CXCR2, EARS2, MALT1, CACNA1D, GUCY2C, ASNS, DBH, MT-CO1, MTOR, IHH, SLC6A7, LTB4R, GPR35, KCNN2, CYP2E1, LYN, PRKDC, CKMT2, MMP19, PDE4B, SDHC, LDHA, BRD9, GRIA2, CYCS, MC5R, BRD4, EHMT1, THNSL1, INPP5D, CACNB4, KCNJ6, GRM6, RPL10L, TUBA3E, OPRD1, KDM4C, EPHA10, KCNK15, NALCN, CA13, BIRC3, CYP51A1, SEC14L3, SLC2A4, KCNA4, GPRC5A, PIK3C3, ACLY, TBXAS1, ACSS1, ADRB3, GLUD2, BDKRB1, LCMT1, SCNN1B, GSTM3, USP7, CYP21A2, DARS2, MKNK1, MMAA, CDK4, PKD2L1, PADI2, TYK2, FNTB, UCK2, GJB4, INSRR, CCKBR, FFAR2, CALCRL, PSMB7, MYH2, PRMT3, MMP1, LDHAL6B, MAP3K11, ACSL3, TRPM4, DDAH2, AIFM1, ABCB1, PSMA8, SELP, MDH1, P2RY4, ABCB4, CLK1, CDK5, SCN4A, PPIB, GJA9, PIPOX, GPR119, ERO1B, KCNQ5, NDUFA8, PDXK, ENPEP, GANC, KCNS1, CLCN1, SLC15A3, ITPR3, PARP2, HDAC7, MMP14, ERBB2, PHYH, ATP5PB, KCNJ4, RPL13A, GLDC, HTR6, IARS2, ITK, ITPR2, PIEZO1, RGS8, PDHB, PDE4A, NNT, NTSR2, PSMD2, ACY3, CCR1, DRD5, BRPF1, PI4K2A, SMO, NCOA1, CACNA2D4, GRIN2B, NDUFA13, RARA, TUBB4A, ALDH3B2, CDC42, MAP3K1, CSAD, RNASE1, FFAR3, CDC25C, P3H3, SLC15A2, SCN11A, SLC16A7, EPHA8, MMP15, ARPC1B, KRAS, GPR55, GCK, TACC3, GABRA2, HNMT, GRID1, INSR, FCGR1A, NT5E, PGRMC1, FLNA, KCNH6, PTGS1, NPSR1, NDUFA5, GRIN2A, BTRC, KAT5, PNKP, NAE1, PIK3CG, BIRC2, TYR, OGFOD1, LCT, SLC23A2, GUCY1B1, AQP1, PTAFR, SV2A, CYP2C19, RETSAT, TGFBR1, TRPV6, PANX1, SCN3A, HDAC2, ATP1A2, SCN7A, PTK2B, LIPE, MST1R, LTC4S, DKK1, RYR1, IGF2R, NDUFB3, AOC3, CXCR4, KCNV1, SCLY, CACNA2D2, CHRM5, GAPDHS, SLC16A8, PNPO, GPD1, DRD1, MAP3K5, C5AR1, EIF2A, PDXDC1, SLC32A1, HSD17B10, EIF4E, DPYD, ERBB4, S100A1, RAPGEF4, GAPDH, PSENEN, RALA, KCNB2, ALOX15B, COX6B1, PDE7A, RPL26L1, ADRA2C, MMP25, HCN2, PCYT1B, ARAF, HDAC6, FGR, GAK, TRPM5, PLAUR, SLC2A3, UCP3, KCNN3, RRM1, RPL19, SCN4B, F7, BRD2, KIF18A, GJA4, TAOK2, TOP1, POLD1, CACNA1C, CA4, GRIA3, SMAD3, SLC5A2, PPIA, SLC18A1, KCNS2, ITGA4, PHOSPHO1, CES1, CYP11B1, PIK3R3, BAX, OGFOD2, DLAT, PSEN1, NR1I2, ACTA1, COX7A1, EPHX2, HRH2, PC, GET3, IL4I1, ALDH3A2, SIRT3, PROC, CRY2, ITGAV, SIRT1
